Paper: PMC4254027
Gene lists read by software from the paper's tables and supplementary files (Rummagene). Names were converted to human gene symbols, whatever the organism studied; row order is not kept.

Column: v1.xml-Table_2-Associated_Gene
Genes (6): COQ8B, GABBR1, KIF11, OPCML, POLR3E, ZFYVE26
